Source: Rummagene, which extracts columns of genes from supplementary tables. Genes are given as human symbols even where the study used another organism, and not in the table's order.

Genes (275): ACTB, ACTBL2, ACTN1, ACTN3, ACTN4, ADAM9, ADNP2, ALCAM, ANK1, ANXA1, APEH, ARHGDIA, ATAD2B, ATP6AP1, ATRN, AXL, BCAM, BCAT1, BLMH, BMP1, C3, CALM1, CALR, CANT1, CANX, CCDC80, CD109, CD44, CD9, CDH1, CDH13, CDH3, CDH4, CLIC1, CLN5, CLSTN1, CLU, CNGA2, CNTN1, COL12A1, COL17A1, COL4A2, COPA, CRIM1, CST3, CTSA, CTSB, CTSC, CTSD, CTSH, CTSL, CTSV, CTSZ, CTTN, CUTA, CYCS, DAG1, DCBLD2, DCD, DDAH1, DDB1, DDR1, DKK3, DNASE2, DPP3, DSC2, DSC3, DSG2, ECM1, EFEMP1, EFNA1, EFNB1, EFNB2, EGFR, EIF6, ENO1, ERAP1, EWSR1, EZR, F11R, FAT2, FBLN1, FDPS, FGFBP1, FHIP1B, FLNA, FN1, FST, FSTL1, FSTL3, FURIN, GALNS, GALNT5, GAPDH, GAS6, GDI1, GDI2, GGH, GNS, GOLM1, GOT2, GPC1, GPNMB, GPRC5A, GRN, GSN, GSS, GSTP1, HDGF, HEXA, HEXB, HNRNPA2B1, HNRNPR, HNRNPU, HSP90AA1, HSPA4, HSPA5, HSPA8, HSPH1, IGF2, IGFBP3, IGFBP6, IGFBP7, ITGBL1, IVL, KLK10, KLK5, KLK6, KRT1, KRT2, LAMA3, LAMB1, LAMB3, LAMC1, LAMC2, LAMP1, LCN2, LDLR, LGALS3BP, LGMN, LIPA, LMNA, LMNB1, LOXL2, LRG1, LRRFIP1, LSR, LYPD3, MACO1, MAN2B1, MATN2, MDH2, MET, MFAP5, MIF, MMP1, MMP10, MMP13, MMP2, MSN, MXRA5, MYL6, MYOF, NAGLU, NASP, NBL1, NDUFAB1, NECTIN1, NPC2, NPEPPS, NRG1, NRP2, NSFL1C, NUCB1, NUDT5, P4HB, PARP9, PCDH1, PCNA, PCSK5, PCSK9, PDCD6IP, PDIA3, PGK1, PIK3IP1, PKM, PLAU, PLOD1, PLOD3, PLS3, PLXDC2, PPIB, PPL, PPT1, PPT2, PRDX1, PRDX4, PRNP, PROCR, PRSS22, PSAP, PSMA1, PSMA2, PSMA3, PSMA4, PSMA5, PSMA6, PSMA7, PSMB1, PSMB2, PSMB3, PSMB4, PSMB5, PSMB6, PSMB7, PSMB8, PTK7, PTPRF, PTPRK, PVR, QSOX1, RAB29, RBBP4, RNASET2, RNF17, RPLP2, RPS12, RPSA, RTN4R, S100A13, S100A2, S100A7, S100A8, S100A9, SAFB, SDF4, SEMA3A, SEMA3D, SEMA5A, SEMA7A, SERPINB13, SERPINB2, SERPINB5, SERPINB7, SERPINE1, SFN, SFPQ, SLC3A2, SPARC, SPINT1, SPINT2, SPON2, SPTAN1, STC2, SULF2, TACSTD2, TFRC, TGFBI, THBS1, TIMP1, TIMP2, TINAGL1, TPM3, TPP1, TPT1, TWSG1, TXN, VPS35, WFDC2, YIPF3, YWHAB, YWHAE, YWHAG, YWHAH, YWHAZ
Column: 18_2026_6377_MOESM2_ESM.xlsx-MaxQuant_results-Gene_name

Paper: PMC13597478
